Paper: PMC10234764
Gene lists read by software from the paper's tables and supplementary files (Rummagene). Names were converted to human gene symbols, whatever the organism studied; row order is not kept.

Column: btad337_supplementary_data.docx-1-Gene
Caption: we utilized the Leiden algorithm to determine the relationship between each pair of cells (**Supplementary Fig. S1**)  Click here for additional data file
Genes (33): ACTN1 ARID5B B2M CCL5 CD2 CD52 CST7 DUSP2 DUSP4 FANK1 FOXP3 GATA3 GZMA GZMK HPGD ICA1 IL2RA IL32 ITGB1 KLRB1 LAIR2 LAT LEF1 NCOR2 NOSIP RPL31 RPL32 RPS12 RPS15A RPS25 RPS3A STAM TIGIT
